Gene lists read by software from the paper's tables and supplementary files (Rummagene). Names were converted to human gene symbols, whatever the organism studied; row order is not kept.

Genes (27): HGF CDCP1 CCL3 MMP10 IL10 CSF1 TNFSF14 CD5 TNFRSF9 VEGFA CCL4 TNFSF10 TNFSF12 FGF21 CCL7 IL6 IL10RB SLAMF1 OSM LIFR CXCL10 IL15RA CCL2 IL18R1 TNF CXCL9 IL18
Column: 11695_2024_7629_MOESM1_ESM.pdf-1-Assay

Genes (30): FGF19 DNER KITLG CD6 CXCL6 CXCL5 CCL20 CXCL8 CCL23 TNFSF11 MMP1 STAMBP CCL11 CCL25 CASP8 CCL28 CX3CL1 IL17C CCL19 SIRT2 ADA LTA CD244 CXCL11 IL7 IL12B CD274 CD40 CST5 CD8A
Column: 11695_2024_7629_MOESM1_ESM.pdf-2-OPG

Genes (6): IL10RA SULT1A1 S100A12 IL17A AXIN1 CXCL1
Column: 11695_2024_7629_MOESM1_ESM.pdf-3-IL4

Genes (19): ADA CST5 DNER TNFSF11 CCL2 IL10RB IL6 CSF1 CD6 HGF SLAMF1 TNFSF14 CCL19 VEGFA CDCP1 IL18 CCL4 TNFRSF11B IL18R1
Column: 11695_2024_7629_MOESM1_ESM.pdf-4-Assay

Genes (29): CD8A IL10RA S100A12 IL7 CCL11 MMP10 CCL28 OSM MMP1 CCL23 CXCL10 CCL25 IL15RA FGF19 IL17A CD5 CXCL8 CCL20 CASP8 LIFR AXIN1 CD40 TNFRSF9 IL12B CCL3 IL17C IL4 FGF21 CX3CL1
Column: 11695_2024_7629_MOESM1_ESM.pdf-5-TRAIL

Genes (15): SIRT2 CXCL5 TNF IL10 CCL7 CXCL6 CXCL11 CD244 CD274 CXCL9 KITLG CXCL1 SULT1A1 LTA STAMBP
Column: 11695_2024_7629_MOESM1_ESM.pdf-6-TWEAK

Genes (29): VEGFA CD6 FGF21 CXCL10 CCL3 CSF1 CCL19 IL17A TNFSF11 CCL28 HGF IL18R1 CCL2 TNFSF14 IL6 CDCP1 IL18 IL7 CCL25 CCL4 TNFSF10 CST5 CCL7 S100A12 OSM ADA IL12B TNF IL10RB
Column: 11695_2024_7629_MOESM1_ESM.pdf-7-Assay

Genes (29): STAMBP IL15RA CX3CL1 SLAMF1 TNFSF12 CCL20 IL4 CASP8 KITLG CXCL8 IL17C AXIN1 CCL23 LIFR CD274 CXCL1 IL10 CD5 CXCL5 MMP10 CCL11 CXCL6 CD40 CXCL11 TNFRSF9 FGF19 SIRT2 IL10RA CD244
Column: 11695_2024_7629_MOESM1_ESM.pdf-8-OPG

Genes (5): CD8A CXCL9 DNER LTA MMP1
Column: 11695_2024_7629_MOESM1_ESM.pdf-9-ST1A1

Paper: PMC12271296
